Paper: PMC12394097 (part 5 of 5)
Source: Rummagene, which extracts columns of genes from supplementary tables. Genes are given as human symbols even where the study used another organism, and not in the table's order.

Column: 12672_2025_2630_MOESM1_ESM.xls-table5-Unnamed_110
Genes (30): IFNGR1, CUL2, ATP5MG, MTOR, HYAL1, MPZ, CLDN7, HTR5A, HRAS, PAK4, TNFRSF25, E2F4, GRB2, POLR2J2, NOX3, H3-5, CASP3, SMAD4, RYR2, SNRPA1, PPP2R5D, ADRA1B, PLCB1, LIMK1, PARVB, TP53, HSPA1B, OR6Q1, NDUFS8, IFNGR2

Column: 12672_2025_2630_MOESM1_ESM.xls-table5-Unnamed_111
Genes (31): PPP2R5C, NDUFC1, ATP5F1B, IL15, RAPGEF4, ERBB3, FGF3, HNRNPM, ITGA4, RYR3, LTBR, MAPK8, COL4A2, H2AC20, ABLIM1, RAC1, FGF11, TNFRSF10D, ATP6V0E1, MPZL1, CLN5, TNFRSF1A, MYL12B, HTR6, HPRT1, E2F3, ADCY9, PIK3CA, CUL3, ADRA1A, OR9I1

Column: 12672_2025_2630_MOESM1_ESM.xls-table5-Unnamed_112
Genes (31): HTR7, BRAF, TCF7L2, SYK, TP53, FGF4, PCK2, GRIN1, PPP2R5B, HSPA2, NDUFC2, OR13C2, GRM1, UBE3B, IL22RA1, CYBA, PTPRC, UQCRB, ITGA3, H2BC8, ADCY6, NDUFA11, CTSA, SNRPB, KCNMB4, GART, FGF12, PIK3CB, ROCK2, PPP2R1B, IFNG

Column: 12672_2025_2630_MOESM1_ESM.xls-table5-Unnamed_113
Genes (31): NDUFS1, CD40LG, PIK3CG, RAB11FIP4, IFNGR1, CUL4A, FGF13, PLA2G2C, ITGA2B, PPID, H2AB2, NECTIN3, TPP1, SOD1, CHUK, COX6A2, E2F2, NDUFB10, CHP1, SMAD2, TRA2B, COL4A4, IFNB1, HTR2A, PCK1, KITLG, PIK3CD, MRAS, PAPSS1, SEMA7A, OR1G1

Column: 12672_2025_2630_MOESM1_ESM.xls-table5-Unnamed_114
Genes (31): GRIN2B, CALML6, RAF1, APC2, PLA2G1B, GALR3, PAPSS2, SH3GL1, CLTA, MAPK3, SNRPB2, VAV1, EPHA1, H2AJ, GSK3B, CLDN4, VAV3, NDUFS8, NDUFV2, ORC1, PHKG1, MICB, GAB1, OR3A3, WNT1, CUL4B, ITGA8, CD40, ARHGEF1, FGF1, IFNB1

Column: 12672_2025_2630_MOESM1_ESM.xls-table5-Unnamed_115
Genes (29): NT5M, COX6B1, EPS15, SNRPD3, HTR1F, NTN4, IFNAR1, ORC2, CBLB, RPS6KA1, ARAF, CLTB, PTCH2, PHKG2, ANAPC2, NDUFB6, PRKCB, FASLG, CYBB, NCAM2, OR1Q1, MAPK8, ITGA7, EXOC4, MYLK3, PUF60, COX6A1, PDPK1, NDUFC1

Column: 12672_2025_2630_MOESM1_ESM.xls-table5-Unnamed_116
Genes (29): SRSF5, EPHA5, OR13A1, FGF2, EP300, NCAM1, ADCY4, PIK3R1, ITGA5, SHC2, CBL, PRKCG, NDUFC2, ADCY7, CLN3, ITGB3, UQCRH, TNFRSF10B, DNM1L, GHR, SOD2, CALML6, HTR2C, MAPKAPK3, CCNE2, CLDN3, NDUFS4, FANCL, IFNAR2

Column: 12672_2025_2630_MOESM1_ESM.xls-table5-Unnamed_117
Genes (29): HSPA1A, UQCRFS1, IFNG, CDK6, PIK3R2, ITGB4, ATF4, EIF4E1B, CXCL1, FGF21, IKBKG, NDUFS1, GUCY2D, IFNAR1, WNT7A, IL18RAP, PDE1A, IMPDH1, RAB3B, OPRL1, CLTC, EPHA7, SNRNP70, MYH14, ANAPC4, CD58, ATP5F1C, IL21, NDUFB7

Column: 12672_2025_2630_MOESM1_ESM.xls-table5-Unnamed_118
Genes (27): GSK3B, ACTB, PCBP1, SMURF2, VASP, PDGFRB, FBP2, IMPDH2, IL20RB, GIPR, TFRC, BAD, HRAS, IRS1, UQCRC2, SHC1, NDUFV1, OR5H6, ACP2, EPHA3, ERBB4, CXCL9, NDUFV2, ORC4, NEGR1, TNFRSF10C, H2BC13

Column: 12672_2025_2630_MOESM1_ESM.xls-table5-Unnamed_119
Genes (28): SH3GL2, NDUFB8, CACNA1A, WNT7B, GAA, MAPK9, UQCRC1, IL17RA, TJP1, PLCB3, OR6F1, LIPE, CCNB2, PIP4K2B, CDC23, NDUFB6, HTR2B, IL2RA, EPHA2, PPIL1, CLDN11, ZNF274, H2BC10, BAX, POLR3H, CACNG2, ITGB5, IFNAR2

Column: 12672_2025_2630_MOESM1_ESM.xls-table5-Unnamed_120
Genes (28): OR2M5, SF3B6, OPRM1, POLR2J3, MICA, GH1, WASF2, GRIN1, SHC4, MAPK10, SRC, PSEN1, NDUFS4, SDC3, PLCB4, NDUFS6, SMAP1, COX7B2, CDK7, MKNK2, MAPK1, FGF23, CBLB, IL22RA1, ACP5, EPHA4, NTRK2, H2BC9

Column: 12672_2025_2630_MOESM1_ESM.xls-table5-Unnamed_121
Genes (28): NDUFB3, PIK3R3, CACNG3, EIF4E2, LIF, WNT8A, OR8D2, MAD2L2, CLDN7, CASP3, SRSF4, ITGB6, NDUFB7, GRIN2A, ADCY5, POLR1A, WNT3A, BRAF, PTEN, GALR2, SEMA4G, NDUFB9, IL20RA, PIK3CG, RAB11FIP2, NAGA, CBL, H2BC17

Column: 12672_2025_2630_MOESM1_ESM.xls-table5-Unnamed_122
Genes (28): DOCK1, NDUFB1, PPP3CB, FGFR2, OPRD1, SRSF3, NDUFS5, WNT8B, NDUFV1, GH2, CXCR5, OR4C16, IRS4, NCR3, REST, ORC5, ARAF, ERBB2, SLC9A1, IL2, POLR3B, H2BC4, MAP2K2, MYH7B, NAGLU, CLDN4, NEDD4, MKNK2

Column: 12672_2025_2630_MOESM1_ESM.xls-table5-Unnamed_123
Genes (27): TRIP10, ERBB3, TRIM32, NDUFB8, WNT2, HDAC1, GUCY1B1, NDUFS2, DIAPH3, UQCRB, H2BC14, PTPRM, CD244, ITGB7, NTRK1, OPRK1, SNRPD1, LIFR, NDUFB2, HCLS1, OR4C11, IL6R, FES, MECOM, FGF18, KDR, CCL27

Column: 12672_2025_2630_MOESM1_ESM.xls-table5-Unnamed_124
Genes (27): PPP1R3B, NOS2, ITPR1, NDUFB4, GABRA5, CDK4, FZR1, CHRNA7, NDUFS6, H2BC15, VAV1, PKLR, GUCA1C, ITGAV, STK4, PIK3R3, PPP3CA, WAS, PPP3CB, WNT3, HDAC2, THOC2, CLDN3, PIK3R1, POLR2J3, KIT, IL18R1

Column: 12672_2025_2630_MOESM1_ESM.xls-table5-Unnamed_125
Genes (27): BAX, CRLF2, SNRPC, ITGA6, NDUFB9, ITGB1, CDK5, TNFSF4, PIK3R3, NOS3, NDUFS3, OR1E1, WASF1, PPP3CA, CCNH, WNT5A, H2BC6, TRIP12, FGFR4, COX6A2, PREX1, GUCY2C, NDUFA10, GABRA6, AMOTL1, STK3, PIK3R2

Column: 12672_2025_2630_MOESM1_ESM.xls-table5-Unnamed_126
Genes (27): NDUFS5, NDUFB5, TNFRSF4, H2BC7, CACNA1D, CLDN14, IFNK, RHOA, WNT6, ITGB3, ITPR2, CREB5, PPIE, CNTN2, AVPR2, GIT2, PIK3CA, CCNB3, OR1E2, MAPK8IP1, ENTPD4, MAP2K1, UBE2F, AKT3, SOCS4, RGS3, CALML6

Column: 12672_2025_2630_MOESM1_ESM.xls-table5-Unnamed_127
Genes (25): OR1D4, SRSF2, COX6A1, CTNNB1, FGFR2, GABRA3, CD40LG, NTRK3, FYN, PKM, VAV2, PIK3CA, GRIN2C, PARK7, DNM1, PIK3CB, MOS, NDUFAB1, ANAPC13, SPRY2, CLDN9, PIKFYVE, CX3CR1, NDUFS2, CXCR4

Column: 12672_2025_2630_MOESM1_ESM.xls-table5-Unnamed_128
Genes (25): RAP1A, FAS, CD40, PIK3CB, CXCR2, CACNA1E, PPP2CB, CYC1, EPHA6, CCL3L3, GUCY1A1, GABRA4, SRSF1, IL6ST, PPP2R2C, PSEN2, OR1D5, NDUFB4, FZD3, CNTNAP1, UQCRH, FGFR3, ITGB4, FBXO2, SPP1

Column: 12672_2025_2630_MOESM1_ESM.xls-table5-Unnamed_129
Genes (23): GRIN2D, NTN3, MAPT, SPRY1, KIT, COL1A1, GUK1, LDLRAP1, PPP2CA, HERC4, GPR37, GNG8, OR1A1, PDGFRB, CTNNA3, UQCRFS1, SNRPB, GSK3B, PIK3CD, CD40, NDUFS3, AVPR1A, ITGB5

Column: 12672_2025_2630_MOESM1_ESM.xls-table5-Unnamed_130
Genes (23): PSEN1, WWP2, UQCRC2, CHRM5, GLG1, PPP2R1A, NDUFB5, IL7, DOCK1, GUCY2F, EDA, CHP1, COL1A2, SHC2, RET, OR5F1, H2AC13, RAP1B, EPB41L2, RB1, GABRA1, SLC6A3, CXCR1

Column: 12672_2025_2630_MOESM1_ESM.xls-table5-Unnamed_131
Genes (23): STAM2, ITGB6, AVPR1B, UQCRC1, TLN2, CASP3, H3C13, ADK, NDUFA9, CCR5, CCL28, FASLG, UBE2C, TBL1X, OR5AP2, CACNA1B, CXCL14, PPP3CB, LRRK2, CDH15, CYC1, EPB41L1, G6PC1

Column: 12672_2025_2630_MOESM1_ESM.xls-table5-Unnamed_132
Genes (22): EPB41, PPP2R1B, SIN3A, NOS2, FYN, PIP5K1A, PRKCD, ITPA, NDUFA7, GHR, GABRA2, H2AC18, CDC26, OR10H4, SREBF1, CLDN14, PPP3CA, PDGFC, IL1A, COX11, PRKCZ, FGFR3

Column: 12672_2025_2630_MOESM1_ESM.xls-table5-Unnamed_133
Genes (22): IRS1, EDAR, NDUFA8, POLR1C, NLGN4X, HCK, PARD3, CACNA1H, HERC3, IFNL3, NDUFB3, HRH2, ROCK2, H2AC17, PIK3CG, ITGB7, COX15, OR8D1, PSD3, PIAS2, VCL, CACNA1C

Column: 12672_2025_2630_MOESM1_ESM.xls-table5-Unnamed_134
Genes (20): PTGDR, FGFR1, CXCL8, IFNL1, SHC3, VAV3, BIRC6, NDUFB1, IL24, ASAP3, CACNA1G, CLDN9, NKD1, URAD, OR4C46, UQCR11, SNRPD1, NOS1, PIK3CG, PIP5K1B

Column: 12672_2025_2630_MOESM1_ESM.xls-table5-Unnamed_135
Genes (19): VEGFA, SOCS4, CACNA1I, FZD10, PIK3R1, CNTF, H2AC4, MYLK2, RAC2, OR4C6, IRS4, ERCC8, GABBR1, POLE4, ITGAV, NDUFA6, HSPA6, DLG4, FGF14

Column: 12672_2025_2630_MOESM1_ESM.xls-table5-Unnamed_136
Genes (19): RAB5C, MID1, CLCA2, ITGB1, FZD5, VEGFC, TBPL2, CACNA1F, ATF4, FGF17, SH2D1A, H2AC6, CNTFR, WASL, ADRA1D, NDUFV3, RRM1, PIK3CA, PIK3R1

Column: 12672_2025_2630_MOESM1_ESM.xls-table5-Unnamed_137
Genes (17): COX6B2, PIK3R2, TNFSF13B, NKD2, CACNA1S, NDUFB2, RASGRP2, H2AC16, PIK3CB, OR4S2, DAB2, TAB1, FGF16, ITGB8, ADRA1B, ITGAX, POLR3D

Column: 12672_2025_2630_MOESM1_ESM.xls-table5-Unnamed_138
Genes (18): FOS, OR6B2, FGF10, PIM1, VEGFB, MAP2K1, PDGFC, EP300, VAV2, CALML6, SMURF2, H2AC14, ADCY4, CHP1, ADRA1A, TCF7L1, COX4I2, RRM2

Column: 12672_2025_2630_MOESM1_ESM.xls-table5-Unnamed_139
Genes (16): CUL2, TAOK2, IL1B, ITPR1, PXN, TNNC1, HRAS, ADCY4, NT5C3A, GHR, VEGFA, ITGB2, OR5D18, H2BC1, IFNL2, RUVBL1

Column: 12672_2025_2630_MOESM1_ESM.xls-table5-Unnamed_140
Genes (16): CHMP3, SNCA, PPARD, CCR3, PLCD4, VEGFC, NDUFA10, PIK3CD, PAK5, FSHB, RPS6KA6, PDE8B, H2AC15, FGF20, OR5L1, GRB2

Column: 12672_2025_2630_MOESM1_ESM.xls-table5-Unnamed_141
Genes (15): NDUFAB1, PPP3CB, P2RX2, PPP3R2, OR5D14, CCND1, FGF11, VEGFB, PFN4, VPS37A, LIF, MAPT, LPAR3, CCR4, POLR3GL

Column: 12672_2025_2630_MOESM1_ESM.xls-table5-Unnamed_142
Genes (15): PDGFA, CCR9, NT5E, FGF12, GH1, CACNG8, CXCR6, TP53, EGFR, GHRHR, OR8U1, ITPKA, NDUFB10, GNA12, NDUFA9

Column: 12672_2025_2630_MOESM1_ESM.xls-table5-Unnamed_143
Genes (15): NDUFA7, NPR2, ADORA2A, PTAFR, PPP3CA, PDGFC, CCR5, NGFR, BCL2, OR6C6, PPP5C, IL2RG, GH2, WNT10A, NDUFS8

Column: 12672_2025_2630_MOESM1_ESM.xls-table5-Unnamed_144
Genes (15): NDUFA8, IFNW1, VPS37B, NPR1, GHSR, IL22RA2, VCL, PPP3CC, OR4B1, ITPKB, NDUFC1, PPP2R5A, FGF13, PRKCZ, PDGFB

Column: 12672_2025_2630_MOESM1_ESM.xls-table5-Unnamed_145
Genes (15): MLNR, PDE10A, EGFR, OR4X2, DNAH3, CCR6, PPP2R5E, WNT4, PDGFA, NDUFC2, IL2RB, LIFR, GNA13, PDGFRA, CACNG6

Column: 12672_2025_2630_MOESM1_ESM.xls-table5-Unnamed_146
Genes (15): ADORA2B, OR8D4, ARHGAP5, ENTPD6, TSLP, CHRM1, LHB, CBLB, PPP3R1, CCR7, ACVRL1, PPP2R5D, NDUFS1, UQCR11, SMAD3

Column: 12672_2025_2630_MOESM1_ESM.xls-table5-Unnamed_147
Genes (15): ENTPD2, CACNG7, OR4X1, IL4, CCR8, NDUFA6, CBL, ETS1, FSHR, ITPR1, CHRM2, BCAR1, NDUFV2, PPP2R5C, PDGFB

Column: 12672_2025_2630_MOESM1_ESM.xls-table5-Unnamed_148
Genes (15): MAP2K4, IL4R, ITPR2, CYFIP1, SMAD4, LHCGR, PSD, CCL4L2, GRB2, ENTPD5, GNAL, NDUFB6, NDUFV3, PAK1, PPP2R5B

Column: 12672_2025_2630_MOESM1_ESM.xls-table5-Unnamed_149
Genes (15): COX6B2, FZD2, NEDD4, SMAD2, CHRM4, VEGFD, HTR4, GH1, SPRY3, ATF2, ACVR2B, OR6C65, NDUFS4, ENTPD3, MAPK3

Column: 12672_2025_2630_MOESM1_ESM.xls-table5-Unnamed_150
Genes (15): PDGFRA, CRK, NDUFB7, SPHK2, NUDT5, GH2, CXCL16, RUNX1, CHRM3, SFRP5, OR6C68, EGF, COX4I2, IL5, PDGFRB

Column: 12672_2025_2630_MOESM1_ESM.xls-table5-Unnamed_151
Genes (15): JMJD7-PLA2G4B, ENTPD1, GPX1, OR8B4, PIK3CG, SFRP4, RAC1, ACVR2A, IKBKG, HTR5A, NDUFV1, ADORA3, CRKL, ITGB8, PARD6G

Column: 12672_2025_2630_MOESM1_ESM.xls-table5-Unnamed_152
Genes (15): HTR6, NDUFB8, GRIN3A, PFAS, SOCS7, RDX, ACVR1B, SH3KBP1, MAP4K3, CCND2, OR52E2, CHP1, TBP, HRAS, SOS1

Column: 12672_2025_2630_MOESM1_ESM.xls-table5-Unnamed_153
Genes (14): OR52J3, PLA2G6, MAPK1, AP2S1, ARFGAP2, HRH1, IL5RA, PXN, NT5C1B, HTR7, WNT1, ACVR1, NDUFS6, CDC42

Column: 12672_2025_2630_MOESM1_ESM.xls-table5-Unnamed_154
Genes (14): AP2M1, OR5D16, RUNX1T1, NDUFB9, HTR2A, PIK3R1, VEGFD, IKBKG, ACTN2, RAB5B, GRIN3B, APRT, CYFIP2, PLA2G2E

Column: 12672_2025_2630_MOESM1_ESM.xls-table5-Unnamed_155
Genes (14): PLA2G10, HTR2C, PAK5, MAS1, HRAS, TNFRSF13B, CREB3L2, RAB4A, OR4K1, PRPS1L1, WNT7A, IL6, NDUFS5, CCND3

Column: 12672_2025_2630_MOESM1_ESM.xls-table5-Unnamed_156
Genes (14): OR4D6, F2, NDUFS2, HTR2B, CBLB, ACTN3, PDGFA, MAP4K4, EHD4, PPAT, PIK3R2, NDUFS8, IL25, GSK3B

Column: 12672_2025_2630_MOESM1_ESM.xls-table5-Unnamed_157
Genes (13): F2R, OR5A1, TNFSF15, PPP3CB, RPS6KA5, P2RX6, NME7, SOS2, NDUFB10, WNT7B, FGF22, RAB5A, CCR1

Column: 12672_2025_2630_MOESM1_ESM.xls-table5-Unnamed_158
Genes (13): NDUFC1, GCGR, BRAF, CBL, PDGFB, GSK3A, PAK3, EPO, OR5D13, NT5C, SLC8A2, NDUFB4, AP2S1

Column: 12672_2025_2630_MOESM1_ESM.xls-table5-Unnamed_159
Genes (13): NDUFC2, EHD2, OR5A2, IL9R, CRHR2, NDUFS3, PDGFRA, IKBKB, XCL2, PRKCB, WNT8A, ALLC, AVPR1A

Column: 12672_2025_2630_MOESM1_ESM.xls-table5-Unnamed_160
Genes (13): POLR1H, ITK, NDUFV2, RAF1, TMSB4X, P2RY10, PLA2G4B, PPP3CA, CXCL1, IL2RA, WNT8B, AVPR1B, OR2A4

Column: 12672_2025_2630_MOESM1_ESM.xls-table5-Unnamed_161
Genes (12): HRH2, TNF, BCAR1, MAP3K11, WNT2, CCL1, OR52K2, NDUFS1, PRKCA, APP, GLRA2, EHD3

Column: 12672_2025_2630_MOESM1_ESM.xls-table5-Unnamed_162
Genes (12): SHC1, CTNNA2, CXCL13, NDUFS4, ADRA1D, AP2M1, OXTR, CXCR5, CACNA2D2, NDUFB5, OR4D11, PAK1

Column: 12672_2025_2630_MOESM1_ESM.xls-table5-Unnamed_163
Genes (12): GLRA1, CDK5, OR52M1, ADRA1B, CRK, GNG12, IFNA5, IL1A, SNF8, NDUFB6, PAK2, FGF23

Column: 12672_2025_2630_MOESM1_ESM.xls-table5-Unnamed_164
Genes (12): IFNA4, NDUFV1, GLP1R, WNT3, OR2A5, MYL9, SRC, FAS, PLA2G2F, ADRA1A, EZR, ROCK2

Column: 12672_2025_2630_MOESM1_ESM.xls-table5-Unnamed_165
Genes (12): CYC1, RASSF5, DAXX, GLP2R, RHOA, GRPR, RAP1A, IFNA2, VPS4B, CRKL, OR8K5, NDUFB7

Column: 12672_2025_2630_MOESM1_ESM.xls-table5-Unnamed_166
Genes (12): TNFRSF6B, STAM2, CD38, PIK3R3, PRKCG, CDC42, AKT3, WNT5A, CRHR1, OR6B3, NDUFS6, CHP1

Column: 12672_2025_2630_MOESM1_ESM.xls-table5-Unnamed_167
Genes (12): CHMP2A, PPP3CB, GPR50, OR51A7, WNT6, MYL11, RAP1B, ACTN2, NDUFB8, CALML6, GADD45G, IFNA1

Column: 12672_2025_2630_MOESM1_ESM.xls-table5-Unnamed_168
Genes (11): CXCR2, ACTN3, OR51T1, PTAFR, CTNNB1, TIAM2, P2RX4, FGF20, ERBB2, NDUFS5, GIT1

Column: 12672_2025_2630_MOESM1_ESM.xls-table5-Unnamed_169
Genes (11): P2RX5, CXCR1, PF4, OR51A4, NDUFB9, CCNA1, SOS2, RELB, PPP3CA, GRK6, RAC2

Column: 12672_2025_2630_MOESM1_ESM.xls-table5-Unnamed_170
Genes (10): IL9, RAC3, MAPKAPK5, OR51A2, P2RX1, PAK3, CACNA1H, RABEP1, PPARG, FGF18

Column: 12672_2025_2630_MOESM1_ESM.xls-table5-Unnamed_171
Genes (11): STK4, OR8A1, CACNA1G, CXCL2, MAPK12, KDR, VPS45, NDUFS2, GLRB, RAF1, CCL28

Column: 12672_2025_2630_MOESM1_ESM.xls-table5-Unnamed_172
Genes (11): STK36, OR51L1, IL7R, TP53, PAK2, CACNA1I, MYLK2, RELA, RAB11FIP3, P2RX3, CXCL3

Column: 12672_2025_2630_MOESM1_ESM.xls-table5-Unnamed_173
Genes (11): FZD10, GNA12, NDUFB4, NPY4R, CLTA, PF4V1, CXCL8, MYL9, PPP1CA, CYSLTR2, OR5AS1

Column: 12672_2025_2630_MOESM1_ESM.xls-table5-Unnamed_174
Genes (11): CCKAR, OR1B1, RHOA, NDUFS3, FZD5, MAPK3, IL12RB1, HSPA8, CLTB, LHCGR, GRK6

Column: 12672_2025_2630_MOESM1_ESM.xls-table5-Unnamed_175
Genes (10): CLTC, PTEN, ARHGAP35, TBXA2R, OR1J1, PIK3CA, IL12B, NDUFB5, BRS3, HSPB1

Column: 12672_2025_2630_MOESM1_ESM.xls-table5-Unnamed_176
Genes (11): PTPRR, IL13, F2RL1, CHMP4C, OR10G7, INS, PIK3CB, RAC1, MYLK3, CYC1, PIK3R3

Column: 12672_2025_2630_MOESM1_ESM.xls-table5-Unnamed_177
Genes (11): CLTA, HRH1, GRK4, SOS1, IL12RB2, OR10G4, LAMTOR3, MYL11, TAAR1, CXCL9, TCF7L1

Column: 12672_2025_2630_MOESM1_ESM.xls-table5-Unnamed_178
Genes (11): PARD3, PIK3CD, IL11RA, GADD45A, RALGDS, OR5M1, RAC2, CCKBR, MAPK1, CLTB, CHP1

Column: 12672_2025_2630_MOESM1_ESM.xls-table5-Unnamed_179
Genes (11): OR5M10, MAPK8, NGF, WASL, GRK5, NCF1, CLTC, CALML6, IL12A, PTCH1, MCHR2

Column: 12672_2025_2630_MOESM1_ESM.xls-table5-Unnamed_180
Genes (10): MITF, HDAC1, CHRM5, OR6M1, KDR, EGFR, DDIT3, F2RL2, ASAP1, ELMO1

Column: 12672_2025_2630_MOESM1_ESM.xls-table5-Unnamed_181
Genes (10): OR6X1, TNFRSF1B, GSK3B, NTSR1, HDAC2, RAC3, NTRK1, SHC2, CTNNA3, MAP3K14

Column: 12672_2025_2630_MOESM1_ESM.xls-table5-Unnamed_182
Genes (10): TBPL1, MYLK2, FOS, TNR, EPN1, NMBR, PPBP, OR8G5, TAOK1, IFNA17

Column: 12672_2025_2630_MOESM1_ESM.xls-table5-Unnamed_183
Genes (9): TNFRSF1A, LAMA1, TAAR9, HTT, EGF, SSH3, GRK4, OR12D3, PDGFA

Column: 12672_2025_2630_MOESM1_ESM.xls-table5-Unnamed_184
Genes (8): IFNA21, PPP1CA, FGF22, LAMA3, PIAS3, PARD3, OR5M9, LPAR6

Column: 12672_2025_2630_MOESM1_ESM.xls-table5-Unnamed_185
Genes (8): P2RY4, TNFRSF18, OR5B17, NKX3-1, PDGFB, MAPK3, GRK5, TNXB

Column: 12672_2025_2630_MOESM1_ESM.xls-table5-Unnamed_186
Genes (8): PIK3CG, LAMA2, ITGA3, IFNA6, P2RY6, NLK, ARHGAP35, OR1L8

Column: 12672_2025_2630_MOESM1_ESM.xls-table5-Unnamed_187
Genes (8): INSRR, APC2, PDGFRA, ITGA6, CCR3, OR10Q1, S1PR1, PIK3R1

Column: 12672_2025_2630_MOESM1_ESM.xls-table5-Unnamed_188
Genes (8): P2RY11, ITGA2B, ARPC2, PRKACA, OR1N2, VAV3, TNFRSF12A, ITGA2

Column: 12672_2025_2630_MOESM1_ESM.xls-table5-Unnamed_189
Genes (8): OR1N1, LYN, IFNA7, FGF19, LPAR1, SRC, PRKACB, CREBBP

Column: 12672_2025_2630_MOESM1_ESM.xls-table5-Unnamed_190
Genes (8): COL4A6, ITGA1, S1PR3, CCR4, RAC1, PIK3R2, OR8J1, PAK1

Column: 12672_2025_2630_MOESM1_ESM.xls-table5-Unnamed_191
Genes (7): RXFP2, OR51V1, IFNA8, SOS1, PRKACG, PDGFRB, PIK3CA

Column: 12672_2025_2630_MOESM1_ESM.xls-table5-Unnamed_192
Genes (7): CRK, CCR5, MAPK1, PIK3CB, MMP2, EDNRA, OR1S2

Column: 12672_2025_2630_MOESM1_ESM.xls-table5-Unnamed_193
Genes (7): OR1S1, HTR1D, BRCA2, PIK3CD, IFNA10, GSN, CDC25B

Column: 12672_2025_2630_MOESM1_ESM.xls-table5-Unnamed_194
Genes (7): SHC2, CRKL, OR9Q1, EGFR, COL4A1, P2RY1, CCR6

Column: 12672_2025_2630_MOESM1_ESM.xls-table5-Unnamed_195
Genes (7): MMP1, EGF, MAP3K13, IFNA13, HTR1B, COL6A6, OR8U3

Column: 12672_2025_2630_MOESM1_ESM.xls-table5-Unnamed_196
Genes (7): CCR7, P2RX7, SSH1, BRAF, PLA2G2D, MYLK3, OR9Q2

Column: 12672_2025_2630_MOESM1_ESM.xls-table5-Unnamed_197
Genes (7): IFNA14, COL4A2, CDC42, NCKAP1L, HTR1E, FYN, OR8B12

Column: 12672_2025_2630_MOESM1_ESM.xls-table5-Unnamed_198
Genes (7): RASGRP1, CCR8, OR8K3, RRAS, CTSG, PIK3CG, MMP9

Column: 12672_2025_2630_MOESM1_ESM.xls-table5-Unnamed_199
Genes (7): P2RY2, PIK3R1, OR8K1, IFNA16, CACNA2D1, MLH1, ARAF

Column: 12672_2025_2630_MOESM1_ESM.xls-table5-Unnamed_200
Genes (7): CACNB1, IL26, OR6T1, GNG12, PIK3R2, COL4A4, HTR1A

Column: 12672_2025_2630_MOESM1_ESM.xls-table5-Unnamed_201
Genes (6): CXCL16, SPI1, MRAS, GZMA, SRF, OR10S1

Column: 12672_2025_2630_MOESM1_ESM.xls-table5-Unnamed_202
Genes (6): CACNB2, IL10, EDNRB, IKBKB, OR1K1, ITGA6

Column: 12672_2025_2630_MOESM1_ESM.xls-table5-Unnamed_203
Genes (6): OR4D5, MDM2, CHRM1, SOS2, EDA2R, DIAPH2

Column: 12672_2025_2630_MOESM1_ESM.xls-table5-Unnamed_204
Genes (6): ITGA2, CACNB3, ARNT2, IL10RA, CHRNA10, OR2A2

Column: 12672_2025_2630_MOESM1_ESM.xls-table5-Unnamed_205
Genes (6): ITGA1, OR8H2, CACNB4, ITGAV, CHRM2, IL10RB

Column: 12672_2025_2630_MOESM1_ESM.xls-table5-Unnamed_206
Genes (6): CHUK, CHRM4, TIAM2, EPOR, OR8H3, ITGB1

Column: 12672_2025_2630_MOESM1_ESM.xls-table5-Unnamed_207
Genes (6): IL11, CHRM3, OR10G9, AKT3, PIK3CA, CACNG1

Column: 12672_2025_2630_MOESM1_ESM.xls-table5-Unnamed_208
Genes (6): EGLN2, PIK3CB, LTB4R2, PRKCB, OR5T1, IL3RA

Column: 12672_2025_2630_MOESM1_ESM.xls-table5-Unnamed_209
Genes (6): TAAR8, RAF1, IL3, OR5T3, PIK3CD, DAPK3

Column: 12672_2025_2630_MOESM1_ESM.xls-table5-Unnamed_210
Genes (6): EGLN3, OR5T2, IL2RG, CNR2, ARHGEF1, PRKCA

Column: 12672_2025_2630_MOESM1_ESM.xls-table5-Unnamed_211
Genes (6): OR56A4, MYLK3, CNR1, DAPK1, TNF, EGFR

Column: 12672_2025_2630_MOESM1_ESM.xls-table5-Unnamed_212
Genes (6): CYSLTR1, OR5B21, PAK2, PIAS1, PIK3CG, IL2RB

Column: 12672_2025_2630_MOESM1_ESM.xls-table5-Unnamed_213
Genes (6): FGF20, MKNK1, CALCR, PIK3R1, OR56A1, CCR1

Column: 12672_2025_2630_MOESM1_ESM.xls-table5-Unnamed_214
Genes (6): GNRHR, PLA2G3, RELA, PIK3R2, OR8H1, XCL2

Column: 12672_2025_2630_MOESM1_ESM.xls-table5-Unnamed_215
Genes (5): OR51F1, IFNGR2, PRKCG, APPL1, GABBR2

Column: 12672_2025_2630_MOESM1_ESM.xls-table5-Unnamed_216
Genes (5): EGF, TAAR5, OR10G8, PTPN7, FH

Column: 12672_2025_2630_MOESM1_ESM.xls-table5-Unnamed_217
Genes (5): VEGFA, RAPGEF2, CCL1, CALML6, LPAR2

Column: 12672_2025_2630_MOESM1_ESM.xls-table5-Unnamed_218
Genes (5): VIPR2, HSP90AA1, HSPA1L, OR52N1, TNFRSF10A

Column: 12672_2025_2630_MOESM1_ESM.xls-table5-Unnamed_219
Genes (5): VEGFC, VIPR1, IFNG, OR5M8, CACNA1A

Column: 12672_2025_2630_MOESM1_ESM.xls-table5-Unnamed_220
Genes (5): GPR156, HSPA1B, VEGFB, IFNGR1, OR5M3

Column: 12672_2025_2630_MOESM1_ESM.xls-table5-Unnamed_221
Genes (5): TAAR2, OR5M11, TNFRSF10D, RAC2, WNT5B

Column: 12672_2025_2630_MOESM1_ESM.xls-table5-Unnamed_222
Genes (5): GRM4, OR5K2, HSPA2, CCND1, IFNB1

Column: 12672_2025_2630_MOESM1_ESM.xls-table5-Unnamed_223
Genes (5): TNFRSF11A, CACNA1D, GRM5, OR51B4, TRAF4

Column: 12672_2025_2630_MOESM1_ESM.xls-table5-Unnamed_224
Genes (5): CACNA1E, TNFRSF10B, OR13D1, GRM2, BCL2

Column: 12672_2025_2630_MOESM1_ESM.xls-table5-Unnamed_225
Genes (5): IFNAR1, PDGFA, OR52A5, KISS1R, RAC3

Column: 12672_2025_2630_MOESM1_ESM.xls-table5-Unnamed_226
Genes (5): FGF22, GRM3, OR51M1, CACNA1B, TNFRSF10C

Column: 12672_2025_2630_MOESM1_ESM.xls-table5-Unnamed_227
Genes (5): GRM8, HSPA1A, OR4D9, IFNAR2, PDGFB

Column: 12672_2025_2630_MOESM1_ESM.xls-table5-Unnamed_228
Genes (5): OR51B6, BCL2L1, IL1RAP, PLA2G12B, CHRNG

Column: 12672_2025_2630_MOESM1_ESM.xls-table5-Unnamed_229
Genes (5): PDGFRA, OR4D10, IL1B, CHRNE, CACNA1C

Column: 12672_2025_2630_MOESM1_ESM.xls-table5-Unnamed_230
Genes (5): DUSP8, OR5AN1, GRM6, MSH2, AMHR2

Column: 12672_2025_2630_MOESM1_ESM.xls-table5-Unnamed_231
Genes (5): CHRND, VHL, OR4F17, IL1R1, CACNA1F

Column: 12672_2025_2630_MOESM1_ESM.xls-table5-Unnamed_232
Genes (5): AMH, HRH3, OR51G2, CACNA1S, VEGFD

Column: 12672_2025_2630_MOESM1_ESM.xls-table5-Unnamed_233
Genes (5): MAP4K1, GRM7, RALBP1, IL2RA, OR5AR1

Column: 12672_2025_2630_MOESM1_ESM.xls-table5-Unnamed_234
Genes (5): IL20RB, OR2AE1, GRM1, TNFRSF1A, HSP90AB1

Column: 12672_2025_2630_MOESM1_ESM.xls-table5-Unnamed_235
Genes (5): CHRNA9, DUSP9, OR51E2, MSH3, IL21

Column: 12672_2025_2630_MOESM1_ESM.xls-table5-Unnamed_236
Genes (5): TNFSF18, F2RL3, PPM1A, CRK, OR4F16

Column: 12672_2025_2630_MOESM1_ESM.xls-table5-Unnamed_237
Genes (5): PPM1B, IL2, OR51Q1, CYCS, CHRNA6

Column: 12672_2025_2630_MOESM1_ESM.xls-table5-Unnamed_238
Genes (5): IL20RA, CHRNA5, OR51G1, CRKL, MAPK3

Column: 12672_2025_2630_MOESM1_ESM.xls-table5-Unnamed_239
Genes (5): RPS6KA4, GRIK5, BMPR2, OR2Z1, CCNE1

Column: 12672_2025_2630_MOESM1_ESM.xls-table5-Unnamed_240
Genes (5): OR51I1, CHRNA4, DCC, CACNA2D4, BMPR1A

Column: 12672_2025_2630_MOESM1_ESM.xls-table5-Unnamed_241
Genes (5): HSPA6, CDC42, IL6R, GRIN1, OR51I2

Column: 12672_2025_2630_MOESM1_ESM.xls-table5-Unnamed_242
Genes (5): MAPK7, BMPR1B, OR52D1, GRIN2A, CDH1

Column: 12672_2025_2630_MOESM1_ESM.xls-table5-Unnamed_243
Genes (5): FGF19, CHRNA7, OR52H1, SOS2, CRLF2

Column: 12672_2025_2630_MOESM1_ESM.xls-table5-Unnamed_244
Genes (5): E2F1, GRIN2B, IL6ST, OR5V1, RAC1

Column: 12672_2025_2630_MOESM1_ESM.xls-table5-Unnamed_245
Genes (5): CHUK, OR2B2, CHRNA1, IFNK, SOS1

Column: 12672_2025_2630_MOESM1_ESM.xls-table5-Unnamed_246
Genes (5): IL7, MAPK1, GRIN2C, ZBTB16, CLCA1

Column: 12672_2025_2630_MOESM1_ESM.xls-table5-Unnamed_247
Genes (5): DUSP14, PF4, RAF1, OR1I1, CHRM5

Column: 12672_2025_2630_MOESM1_ESM.xls-table5-Unnamed_248
Genes (5): MAP4K2, OR52E4, CXCL2, PRKCB, GRIN2D

Column: 12672_2025_2630_MOESM1_ESM.xls-table5-Unnamed_249
Genes (5): PRKX, PRKCA, CHRNA3, CXCL3, MAPK8

Column: 12672_2025_2630_MOESM1_ESM.xls-table5-Unnamed_250
Genes (5): EGFR, CHRNA2, OR52N2, SLC2A1, BMP2

Column: 12672_2025_2630_MOESM1_ESM.xls-table5-Unnamed_251
Genes (5): NR3C1, CEBPA, PF4V1, MAPKAPK2, OR52E6

Column: 12672_2025_2630_MOESM1_ESM.xls-table5-Unnamed_252
Genes (5): EGF, BMP7, FADD, S1PR2, OR52N5

Column: 12672_2025_2630_MOESM1_ESM.xls-table5-Unnamed_253
Genes (5): OR2J3, LTB4R, RRAS, IFNL3, RHOA

Column: 12672_2025_2630_MOESM1_ESM.xls-table5-Unnamed_254
Genes (5): TAOK3, GRIK4, RAD51, IFNL1, OR2B3

Column: 12672_2025_2630_MOESM1_ESM.xls-table5-Unnamed_255
Genes (5): GNG12, ELOC, P2RY8, TNFRSF21, OR52N4
